Paper: PMC10048895
Gene lists read by software from the paper's tables and supplementary files (Rummagene). Names were converted to human gene symbols, whatever the organism studied; row order is not kept.

Column: ijms-24-05159.nxml--Potential_Therapeutic_Target
Caption: of exosomes detection have been summarized. The most relevant data are briefly reported in **Table 1**  Studies on application of exosome detection in sarcomaEZH2HSAT2, HERV-KCD99/MIC2, NGFRPCDH9KITSPRY4IL6, NFkBMDM2TGFβCALN1PD-L1, N-cadherin, Rab27aBCL6MCT1
Genes (7): BCL6, CALN1, EZH2, KIT, MDM2, PCDH9, SPRY4
